Paper: PMC6914418
Gene lists read by software from the paper's tables and supplementary files (Rummagene). Names were converted to human gene symbols, whatever the organism studied; row order is not kept.

Column: aging-11-102419-s004..xlsx-Sheet1-Supplementary_Table_2_mRNA_expression_of_laryngeal_cancers_from_TCGA_database_for_the_WGCNA_analysis
Caption: 99 LC samples (Supplementary Table 1) and top 2500 mRNAs in 99 LC samples (**Supplementary Table 2**)
Genes (2175): AADAC, AADACL2, AARD, ABCA10, ABCA4, ABCA8, ABCC11, ABCD2, ABCG5, ABHD1, ABHD12B, ABO, ACADL, ACER1, ACOXL, ACR, ACRV1, ACSL6, ACSM1, ACSM5, ACTA1, ACTBL2, ACTC1, ACTL8, ACTN2, ACTN3, ACY3, ADAD2, ADAM20, ADAM21, ADAM22, ADAM32, ADAMTS15, ADAMTS16, ADAMTS18, ADAMTS8, ADARB2, ADCY10, ADCY2, ADCY5, ADCYAP1, ADD2, ADGRB1, ADGRB3, ADGRD2, ADGRE1, ADGRE3, ADGRF1, ADH1B, ADH1C, ADHFE1, ADRA1B, ADRA1D, ADRA2B, ADRB1, ADTRP, AFF2, AGMO, AGTR1, AHSG, AJAP1, AK5, AKNAD1, AKR7A3, ALDH1A2, ALDH1L1, ALDH8A1, ALDOB, ALK, ALKAL2, ALOX12B, ALOX15, ALX1, AMDHD1, AMH, AMPD1, AMPH, AMTN, AMY1A, AMZ1, ANGPTL1, ANKLE1, ANKRD1, ANKRD2, ANKRD31, ANKRD45, ANKRD55, ANKS1B, ANKUB1, ANO3, ANO4, ANO5, ANXA13, ANXA9, AP3B2, APC2, APCDD1L, APOA1, APOB, APOBEC2, APOBEC3H, AQP10, AQP5, AQP6, AQP7, AR, ARC, ARG1, ARHGEF33, ARL14, ARL17B, ARL9, ARMC12, ARMH1, ARRDC5, ART3, ART5, ARX, ASAH2, ASIC2, ASIC3, ASIC4, ASPA, ASPG, ASPNAT, ASPRV1, ASTL, ASTN1, ASXL3, ATP12A, ATP13A4, ATP13A5, ATP1A2, ATP2B2, ATP5MGL, ATP6V0A4, ATP6V0D2, ATP6V1G2, ATP8A2, ATRNL1, AVPR1A, AXDND1, AZGP1, B3GALT2, B3GALT5, B3GAT1, B3GAT2, B3GNT6, B4GALNT2, BAALC, BAAT, BARX1, BCAN, BCHE, BCL2L14, BCL2L15, BCO1, BDNF, BEAN1, BEGAIN, BEND5, BEST2, BEST3, BEST4, BEX1, BFSP2, BHLHA15, BHMT, BIRC7, BLK, BMP3, BMPER, BPI, BPIFB1, BPIFC, BRSK2, BTBD16, BTBD18, BTBD8, BTC, BTG4, BTLA, BTNL8, BTNL9, C10orf105, C10orf67, C11orf21, C11orf87, C16orf89, C19orf18, C1QL3, C1QL4, C1QTNF4, C1QTNF7, C22orf15, C22orf31, C2orf66, C2orf72, C5orf46, C5orf58, C6orf15, C7, C7orf57, C8G, C8orf34, C8orf48, C9orf152, CA3, CA8, CABCOCO1, CABP4, CACNA1B, CACNA1D, CACNA1E, CACNA1F, CACNA1I, CACNB4, CACNG4, CADPS, CAGE1, CALB1, CALCR, CALHM1, CALML5, CAMK2A, CAMK2B, CAMKV, CAMP, CAPN13, CAPN14, CAPN6, CAPN8, CAPN9, CARD18, CASKIN1, CASP14, CASQ1, CASQ2, CASTOR2, CATSPER1, CATSPERB, CATSPERE, CATSPERQ, CATSPERT, CATSPERZ, CBLN2, CBY2, CC2D2B, CCBE1, CCDC116, CCDC136, CCDC141, CCDC144A, CCDC148, CCDC154, CCDC169, CCDC17, CCDC177, CCDC178, CCDC181, CCDC183, CCDC190, CCDC39, CCDC62, CCDC68, CCDC7, CCDC78, CCDC89, CCIN, CCL23, CCL24, CCL26, CCL7, CCN5, CCN6, CCNA1, CCNI2, CCNP, CCR10, CCR3, CCR4, CCSER1, CD164L2, CD177, CD19, CD1A, CD1B, CD1E, CD200R1, CD207, CD300E, CD40LG, CD8B, CDH12, CDH15, CDH16, CDH17, CDH2, CDH20, CDH22, CDH4, CDHR2, CDHR5, CDK15, CDK5R2, CDKL2, CDKN2A, CDO1, CEACAM3, CEACAM4, CEACAM7, CEBPE, CECR2, CEL, CELF4, CELF5, CES1, CES3, CFAP144, CFAP161, CFAP206, CFAP300, CFAP43, CFAP46, CFAP52, CFAP54, CFAP57, CFAP58, CFAP61, CFAP74, CFAP90, CFAP91, CFAP96, CFHR3, CFTR, CGB2, CGB5, CHAD, CHD5, CHGA, CHGB, CHIT1, CHP2, CHRDL1, CHRDL2, CHRFAM7A, CHRM1, CHRM4, CHRM5, CHRNA1, CHRNA3, CHRNA6, CHRNA7, CHRNA9, CHRNB2, CHRNB4, CHST13, CHST4, CHST5, CHST8, CHST9, CIBAR2, CIDEA, CILP, CIMAP1C, CIMAP1D, CIMAP2, CIMAP3, CIMIP2B, CIMIP5, CIROZ, CITED1, CKM, CKMT2, CLCA4, CLCN1, CLCNKA, CLCNKB, CLDN10, CLDN14, CLDN16, CLDN18, CLDN19, CLDN2, CLDN20, CLDN3, CLDN6, CLDN8, CLDN9, CLEC12B, CLEC17A, CLEC18B, CLEC2L, CLEC4D, CLEC4F, CLEC4G, CLEC6A, CLEC9A, CLGN, CLNK, CLUL1, CLVS1, CLXN, CMTM2, CNGA4, CNGB1, CNKSR2, CNR1, CNR2, CNTFR, CNTN2, CNTN3, CNTN4, CNTN5, CNTNAP2, COCH, COL11A1, COL19A1, COL21A1, COL22A1, COL26A1, COL28A1, COL2A1, COL4A3, COL6A5, COL6A6, COLEC10, COLEC11, COLGALT2, COMP, CORO2B, CORT, CP, CPA4, CPA5, CPA6, CPEB1, CPN2, CPNE9, CPS1, CR1, CR2, CRABP1, CRB2, CRCT1, CREB3L3, CREG2, CRHBP, CRISP3, CRNN, CRTAC1, CRTAM, CRYBB1, CRYBB2, CRYBB3, CRYGS, CRYM, CSAG3, CSDC2, CSF2, CSF3, CSMD1, CSMD2, CSRNP3, CST1, CST4, CTSE, CTTNBP2, CTXN3, CUX2, CWH43, CXCL11, CXCR1, CXCR5, CXorf49B, CXorf58, CYP11A1, CYP19A1, CYP1A1, CYP21A2, CYP26A1, CYP2C19, CYP2C8, CYP2C9, CYP2D6, CYP2E1, CYP2W1, CYP39A1, CYP3A5, CYP46A1, CYP4B1, CYP4F12, CYP4F22, CYP4F3, CYP8B1, CYSLTR2, DAB1, DACH1, DAND5, DBH, DCAF4L1, DCANP1, DCDC1, DCDC2, DCHS2, DCST1, DCSTAMP, DDIT4L, DDO, DDX43, DEFB103B, DEFB4A, DES, DEUP1, DGKB, DGKI, DHH, DHRS2, DIO1, DIO3, DIPK1C, DIRAS2, DISP2, DISP3, DKKL1, DLEC1, DLG2, DLGAP1, DLGAP2, DLL3, DLX2, DMBT1, DMBX1, DMGDH, DMP1, DMRT2, DMRT3, DMRTA1, DMRTA2, DMRTC1B, DNAAF1, DNAH11, DNAH2, DNAH6, DNAH7, DNAH9, DNAI2, DNAI3, DNAI7, DNAJC22, DNAJC5B, DNASE1L2, DNER, DOC2A, DOK6, DOK7, DPEP1, DPP6, DPY19L2, DRAXIN, DRC1, DRC2, DRD2, DRD4, DRD5, DRP2, DSC1, DSCAM, DSCAML1, DSG1, DSG4, DTHD1, DTNA, DUSP15, DUSP26, DYNC1I1, DYNLRB2, DYNLT4, EBF2, ECEL1, ECHDC3, ECRG4, ECT2L, EDAR, EDN2, EEF1A2, EFCAB10, EFCAB5, EFHB, EFHC2, EGF, EGR4, EIF1AY, ELAVL2, ELAVL4, ELF5, ELFN2, ELMOD1, EMILIN3, EMX1, EMX2, EN2, ENDOU, ENHO, ENKUR, ENPP3, ENPP5, ENPP6, ENTHD1, ENTPD8, ENTREP1, ENTREP2, EOMES, EPGN, EPHA10, EPHA7, EPHA8, EPO, ERBB4, ERC2, EREG, ERICH5, ERICH6, ERMN, ERN2, ERP27, ESPNL, ESRRB, ESRRG, EVPLL, EXOC3L4, EXTL1, EYA1, EYA4, F7, FABP4, FABP6, FABP7, FADS6, FAM151A, FAM153A, FAM162B, FAM163A, FAM178B, FAM181A, FAM181B, FAM184A, FAM184B, FAM186A, FAM209B, FAM228A, FAM25A, FAM25G, FAM3B, FAM3D, FAM43B, FAM47E, FAM86B2, FAM90A1, FASLG, FAT3, FATE1, FBLL1, FBN3, FBXO15, FBXO16, FBXO2, FBXO39, FBXW10, FCAR, FCER1A, FCER2, FCGR3B, FCRL1, FCRL2, FCRL3, FCRL5, FCRL6, FCRLA, FDCSP, FER1L6, FETUB, FEZF1, FFAR3, FFAR4, FGF12, FGF17, FGF18, FGF19, FGF5, FGF9, FGFBP2, FHAD1, FIBCD1, FIGN, FITM1, FKBP6, FLACC1, FLG2, FLRT3, FLT3, FMN2, FMO2, FNDC5, FOLR1, FOLR3, FOXA2, FOXA3, FOXC2, FOXD3, FOXD4, FOXD4L1, FOXD4L6, FOXE3, FOXG1, FOXH1, FOXJ1, FOXL2, FOXL2NB, FPR2, FREM1, FREM2, FRMD3, FRMD5, FRMPD1, FSCN2, FSCN3, FSD1, FTCD, FXYD2, FXYD7, GABBR2, GABRB2, GABRB3, GABRP, GABRQ, GABRR2, GAD1, GAL, GAL3ST1, GAL3ST2, GALNT13, GALNT16, GALNT9, GALR2, GAP43, GAPDHS, GAPT, GARIN1A, GARIN1B, GAS2, GAS2L2, GAST, GATA1, GBX2, GCGR, GCK, GCKR, GCSAML, GDA, GDF1, GDF10, GDF3, GDF5, GDF6, GDNF, GDPD2, GFAP, GFRA1, GFRA3, GGTLC1, GGTLC2, GHRL, GIPC2, GIPR, GLB1L3, GLDC, GLIPR1L2, GLP1R, GLYATL2, GNAT2, GNB3, GNG3, GNGT1, GNMT, GNRHR, GOLGA6L1, GOLGA6L6, GOLT1A, GP5, GP6, GPA33, GPC3, GPIHBP1, GPLD1, GPR141, GPR15, GPR156, GPR17, GPR174, GPR179, GPR18, GPR20, GPR21, GPR25, GPR27, GPR37L1, GPR62, GPR63, GPR83, GPRC5D, GPT, GRAPL, GRB14, GREB1L, GREM2, GRIA3, GRID2IP, GRIK2, GRIK4, GRIN1, GRIN2A, GRIN3B, GRK7, GRM4, GRM5, GRM6, GRM8, GRP, GRPR, GSC, GSDMA, GSTA1, GSTM1, GSTT2, GTF2A1L, GTSF1, GUCA1A, GUCY2C, GUCY2D, GYPE, GZMK, GZMM, H1-3, H1-5, H2AB1, H2AC12, H2AC14, H2AC16, H2AC7, H2BC13, H2BC15, H2BC17, H2BC26, H3C12, H3C13, H3C14, H3C2, H3C3, H3C7, H3C8, H4C3, H4C4, H4C5, H4C9, HABP2, HAL, HAMP, HAND2, HAPLN4, HAS1, HBA1, HBB, HCAR1, HEATR4, HECW1, HEPHL1, HES5, HES7, HESX1, HGD, HGF, HHIP, HHIPL2, HHLA2, HIF3A, HIPK4, HKDC1, HMSD, HNF4A, HNF4G, HOATZ, HOXA13, HOXA6, HOXA9, HOXB13, HOXB8, HOXB9, HOXD13, HOXD4, HP, HPCA, HPCAL4, HPD, HPN, HPX, HRC, HRCT1, HRG, HRH4, HRK, HRNR, HS3ST2, HS3ST6, HS6ST3, HSD17B13, HSD17B2, HSD17B3, HSPB3, HSPB7, HSPB9, HTR1B, HTR1D, HTR1F, HTR2A, HTR2B, HTR2C, HTR3A, HTRA4, HUS1B, HYDIN, IBSP, ICAM4, IDO2, IFNE, IFNG, IGF2BP1, IGFALS, IGFL1, IGFL2, IGFL3, IGFN1, IGSF10, IGSF22, IGSF9B, IKZF3, IL12A, IL12B, IL12RB2, IL13RA2, IL17B, IL17C, IL17D, IL17REL, IL19, IL20, IL22RA2, IL23R, IL24, IL33R, IL36A, IL36B, IL38, IL5RA, IL9R, IMPG1, IMPG2, INA, INHA, INHBE, INSC, INSL3, INSM1, INSRR, INSYN1, INSYN2A, INSYN2B, IP6K3, IQSEC3, IQUB, IRX1, IRX6, ISL1, ISLR2, ISM2, ITGB1BP2, ITIH3, ITIH6, IYD, IZUMO1, JAKMIP1, JAKMIP2, JAKMIP3, JPH2, JPH3, KANK4, KCNA3, KCNA5, KCNA6, KCNA7, KCNC1, KCND3, KCNE1, KCNE2, KCNF1, KCNG2, KCNG3, KCNH1, KCNH2, KCNH4, KCNH8, KCNJ1, KCNJ10, KCNJ11, KCNJ12, KCNJ4, KCNJ5, KCNK10, KCNK12, KCNK15, KCNK17, KCNK2, KCNK3, KCNK4, KCNK9, KCNMB2, KCNQ3, KCNQ4, KCNS1, KCNT1, KCNT2, KCTD16, KCTD19, KEL, KHDC1L, KIAA0319, KIF12, KIF19, KIF1A, KIF5A, KIF6, KIR2DL4, KIR3DL2, KIRREL2, KIRREL3, KISS1R, KLB, KLF1, KLF14, KLF15, KLHDC7A, KLHDC8A, KLHL10, KLHL14, KLHL30, KLHL32, KLHL38, KLHL4, KLHL41, KLK1, KLK12, KLK14, KLK4, KLK5, KLKB1, KLRC1, KLRC2, KLRC3, KLRF1, KNDC1, KPLCE, KPNA7, KPRP, KRT1, KRT2, KRT24, KRT3, KRT32, KRT33B, KRT34, KRT36, KRT37, KRT4, KRT7, KRT74, KRT75, KRT77, KRT78, KRT79, KRT82, KRT84, KRTAP4-1, KRTAP5-1, KRTAP5-9, KSR2, KY, L1TD1, LAIR2, LAMB4, LANCL3, LBP, LCE1C, LCE3D, LCE3E, LCN10, LCN12, LCTL, LDHAL6B, LEAP2, LEFTY1, LEMD1, LEP, LGALS12, LGALS2, LGALS4, LGALS9B, LGI3, LGR5, LHB, LHFPL1, LHX2, LHX5, LHX8, LHX9, LILRA4, LIMS3, LIN7A, LIPC, LIPK, LIPN, LMO1, LMO3, LMOD3, LMX1B, LONRF2, LOXHD1, LOXL4, LPAR4, LPO, LRAT, LRFN2, LRFN5, LRGUK, LRIT2, LRIT3, LRP1B, LRP2, LRRC10B, LRRC2, LRRC36, LRRC39, LRRC43, LRRC4C, LRRC55, LRRC66, LRRC69, LRRIQ1, LRRIQ3, LRRN2, LRRN4, LRRTM2, LTF, LURAP1, LUZP2, LVRN, LY6G6C, LY6H, LYG1, LYLDT1, LYPD2, M1AP, MAB21L1, MAB21L3, MACROD2, MAFA, MAGEA11, MAGEA3, MAGEA4, MAGEA6, MAGEL2, MAK, MAL, MAMDC2, MAP1LC3C, MAP3K15, MAP7D2, MAPK4, MARCO, MASP1, MAT1A, MATN1, MATN4, MB, MBOAT4, MCEMP1, MCF2, MCHR1, MDH1B, MEGF10, MEGF11, MEP1A, MESP2, METTL24, METTL27, MFSD6L, MGAM, MGAT5B, MIA, MIOX, MIP, MKX, MLANA, MLC1, MLIP, MLXIPL, MMEL1, MMP13, MMP27, MMP8, MNX1, MORN3, MOV10L1, MPIG6B, MPO, MPP4, MPPED1, MPPED2, MPV17L, MRAP2, MRGPRX3, MROH7, MS4A1, MSANTD1, MSI1, MSLN, MSMB, MT1A, MT1H, MTMR8, MTTP, MTUS2, MUC12, MUC13, MUC16, MUC2, MUC21, MUC5B, MUC6, MUCL1, MUSTN1, MYADML2, MYBPC1, MYBPC2, MYBPC3, MYBPH, MYCBPAP, MYEF2, MYEOV, MYH15, MYH3, MYH7, MYH7B, MYL11, MYL3, MYL4, MYLK2, MYLK3, MYO16, MYO18B, MYO1A, MYO1H, MYO3A, MYO3B, MYO7B, MYOCD, MYOM3, MYOT, MYOZ1, MYOZ3, MYRIP, MYT1, NALCN, NALF2, NANOS3, NAPSA, NCAM1, NCAM2, NCAN, NCMAP, NCR3, NDNF, NDP, NECAB2, NEFM, NEK10, NEK5, NELL1, NETO1, NEU4, NEURL1, NEXMIF, NFE2, NGB, NGF, NHLH1, NHLH2, NHSL2, NIBAN3, NKAIN1, NKAIN2, NKAIN4, NKAPL, NKX2-3, NKX2-5, NKX2-8, NKX3-2, NKX6-1, NLGN1, NLGN4Y, NLRP10, NLRP12, NLRP2, NLRP6, NLRP7, NLRP9, NME5, NME8, NME9, NMUR1, NODAL, NOG, NOS1, NOS2, NOVA1, NOX5, NOXRED1, NPAS3, NPB, NPBWR1, NPC1L1, NPM2, NPR3, NPSR1, NPTX1, NPW, NPY1R, NR2E1, NR2E3, NR3C2, NR5A1, NRG2, NRG4, NRK, NRN1L, NRXN1, NRXN3, NT5C1B, NTF3, NTMT2, NTN5, NTNG1, NTRK3, NTS, NTSR1, NUDT10, NUGGC, NUTM2F, NUTM2G, NWD1, NWD2, NXF3, NXNL2, NYAP1, NYAP2, OCA2, ODAD1, ODAD3, ODAPH, OGDHL, OGN, OIT3, OLAH, OLFM4, OMG, ONECUT1, OPCML, OPN1SW, OPN4, OR13A1, OR2A1, OR51E2, OR7D2, ORM1, OTOA, OTOF, OTOP2, OTOP3, OXCT2, OXGR1, P2RX6, P2RY12, PABPC5, PACSIN1, PADI1, PADI3, PADI4, PAEP, PAK3, PAK5, PALM3, PAPPA2, PATL2, PAX1, PAX5, PCARE, PCDH10, PCDH19, PCDH20, PCDH9, PCDHA4, PCDHA7, PCDHAC2, PCDHB11, PCDHB5, PCDHB6, PCDHGA8, PCDHGB1, PCDHGB4, PCDHGB5, PCDHGC4, PCDHGC5, PCOLCE2, PCP2, PCP4L1, PCSK1N, PCYT1B, PDE11A, PDE1C, PDE4C, PDE6A, PDE6B, PDIA2, PDZK1, PDZRN4, PEAK3, PENK, PFN4, PGA3, PGCKA1, PGLYRP2, PGR, PHACTR3, PHF21B, PHKG1, PHOSPHO1, PHYHD1, PHYHIPL, PI16, PIANP, PIGR, PIK3C2G, PIPOX, PITX3, PIWIL2, PJVK, PKD1L2, PKD2L1, PKHD1, PKHD1L1, PKLR, PLA2G10, PLA2G2A, PLA2G2D, PLA2G2F, PLA2G4D, PLA2G5, PLAAT1, PLAAT2, PLAAT5, PLAC1, PLAC8L1, PLEKHG7, PLEKHS1, PLIN1, PLIN5, PLN, PLP1, PLPP4, PLPPR1, PMCH, PMFBP1, PMP2, PNLDC1, PNLIPRP3, PNMA3, PNMA5, PNMA6A, PNMA8A, PNMT, PNOC, PNPLA1, POLN, POMC, PON3, POU2AF2, POU3F1, POU4F1, POU6F2, PPARG, PPBP, PPEF1, PPFIA2, PPIAL4D, PPP1R1B, PPP1R1C, PPP1R27, PPP1R36, PPP1R9A, PPP2R2B, PPP4R4, PRAP1, PRB3, PRDM12, PRDM13, PREX2, PRG2, PRG4, PRH2, PRLR, PRMT8, PRND, PROC, PROK2, PROM1, PROX1, PRPH, PRPH2, PRPS1L1, PRR15L, PRRT4, PRSS21, PRSS3, PRSS35, PRTG, PSAPL1, PSCA, PSD2, PSG4, PSORS1C1, PSORS1C2, PTCHD1, PTCHD4, PTCRA, PTGDR2, PTGER1, PTGIS, PTH2R, PTPN20, PTPN5, PTPRD, PTPRN, PTPRQ, PTPRR, PTPRT, PTX3, PURG, PVALB, PWWP3B, PXDNL, PYGM, PYGO1, PYHIN1, QRFP, QRFPR, RAB19, RAB39B, RAB3B, RAB3C, RAB40A, RAB40AL, RAB41, RAB9B, RANBP17, RAPSN, RASGEF1C, RASGRF1, RASL10A, RBFOX3, RBM11, RBM20, RBM24, RBM44, RBP4, RDH12, RELN, RERGL, RET, RFPL1, RFX8, RGN, RGS13, RGS17, RGS22, RGS6, RGS9, RGS9BP, RHBDL3, RHBG, RHD, RHEX, RIC3, RIMBP2, RIMBP3C, RIMKLA, RIMS2, RIMS4, RIPPLY3, RLN2, RNASE10, RND2, RNF112, RNF182, RNF183, RNF212, RNF222, RNFT2, ROBO2, ROPN1, ROPN1B, ROPN1L, RORB, ROS1, RP1, RP1L1, RPGRIP1, RPH3A, RPL21, RPL3L, RPRM, RPTN, RRH, RRM2, RSPH1, RSPH10B2, RSPH14, RSPH4A, RSPH9, RSPO1, RSPO4, RTBDN, RTL3, RTL9, RUFY4, RUNDC3A, RUNX1T1, RXFP1, RXRG, RYR2, S100A12, S100A5, S100A7A, S1PR3, SAA4, SALL1, SALL4, SAMD3, SAXO2, SAXO4, SBSPON, SCARA5, SCG3, SCGB3A1, SCIMP, SCML4, SCN11A, SCN2A, SCN2B, SCN3B, SCN4A, SCN5A, SCN9A, SCT, SCUBE3, SCX, SDR9C7, SEC14L4, SEMA3E, SEMA6D, SEPTIN4, SERINC4, SERP2, SERPINA11, SERPINA5, SERPINA9, SERPINB11, SERPINB12, SERPINC1, SERPIND1, SFRP5, SFTPA2, SFTPB, SGCA, SGCG, SGK2, SGSM1, SH2D1B, SH2D4B, SHANK1, SHBG, SHD, SHH, SHISA6, SHISA7, SHISA9, SIGLEC11, SIGLEC12, SIGLEC15, SIGLEC16, SIGLEC5, SIGLEC6, SIGLEC8, SKOR1, SLAMF9, SLC10A4, SLC12A3, SLC12A5, SLC13A2, SLC13A4, SLC13A5, SLC14A1, SLC14A2, SLC15A1, SLC16A11, SLC16A12, SLC16A8, SLC18A2, SLC1A2, SLC1A7, SLC22A1, SLC22A11, SLC22A16, SLC22A3, SLC23A1, SLC23A3, SLC24A2, SLC24A4, SLC25A21, SLC25A41, SLC26A4, SLC26A7, SLC26A9, SLC27A6, SLC30A10, SLC30A3, SLC34A1, SLC34A2, SLC34A3, SLC35F1, SLC35G5, SLC38A11, SLC38A3, SLC44A4, SLC46A2, SLC47A2, SLC4A4, SLC4A9, SLC5A4, SLC5A5, SLC5A9, SLC6A11, SLC6A12, SLC6A13, SLC6A16, SLC6A17, SLC6A2, SLC6A20, SLC6A3, SLC6A4, SLC6A7, SLC7A4, SLC7A9, SLC8A2, SLC8A3, SLC9A2, SLC9A3, SLC9A4, SLCO1B3, SLCO1C1, SLCO4C1, SLCO5A1, SLIT1, SLITRK2, SLITRK4, SLITRK5, SLN, SLURP1, SMAD9, SMC1B, SMCO1, SMCO3, SMIM24, SMIM43, SMN1, SMOC1, SMTNL1, SMTNL2, SNCB, SNORC, SNTG2, SNX31, SNX32, SOAT2, SOHLH2, SORCS1, SOST, SOSTDC1, SOWAHA, SOX10, SOX11, SOX30, SOX5, SP5, SP8, SP9, SPACA4, SPAG17, SPAG6, SPAG8, SPATA1, SPATA25, SPATA31G1, SPATA32, SPATC1, SPDEF, SPEF1, SPESP1, SPIB, SPIN2A, SPINK1, SPINK2, SPINK6, SPINK7, SPMAP2, SPMIP5, SPMIP6, SPMIP8, SPNS3, SPOCK3, SPRED3, SPRR2B, SPRR2F, SPRR2G, SPRR4, SPSB4, SRD5A2, SRL, SRMS, SRSF12, SSTR1, SSTR5, ST18, ST6GAL2, ST8SIA2, ST8SIA5, ST8SIA6, STAB2, STAC, STAC2, STAP1, STK33, STKLD1, STOX1, STRC, STUM, STX19, STXBP5L, STXBP6, SUCNR1, SULT1B1, SULT1C2, SULT1E1, SULT4A1, SUMO4, SUN3, SV2B, SVOPL, SYCE3, SYCP2L, SYN2, SYN3, SYNDIG1, SYNDIG1L, SYNE4, SYNGR4, SYNPO2L, SYT13, SYT14, SYT2, SYT3, SYT5, SYT6, SYT8, SYTL5, TACR1, TAF7L, TAFA2, TAFA3, TAGLN3, TARP, TAS1R1, TAS1R3, TAS2R14, TAS2R5, TBC1D3C, TBX15, TBX21, TBX4, TBX5, TCAP, TCEAL2, TCERG1L, TCF15, TCHH, TCHHL1, TCL1A, TCN1, TCP10L, TCP11, TDRD1, TDRD5, TDRD6, TDRD9, TEKT2, TEKT3, TEKT4, TENM1, TERT, TEX101, TEX11, TEX19, TEX29, TF, TFF3, TFPI2, TGM3, TGM4, TH, THBS4, THEM5, THEMIS, THPO, THSD7A, THSD7B, TIFAB, TIGD4, TIMP4, TLCD3B, TLE6, TLL2, TLR10, TLX2, TM6SF2, TMC1, TMC5, TMEM100, TMEM130, TMEM132E, TMEM139, TMEM145, TMEM150B, TMEM151A, TMEM151B, TMEM163, TMEM178A, TMEM190, TMEM200C, TMEM232, TMEM233, TMEM240, TMEM35A, TMEM52B, TMEM59L, TMEM61, TMEM74, TMIGD2, TMOD4, TMPRSS11A, TMPRSS11B, TMPRSS3, TMPRSS5, TMPRSS6, TMPRSS9, TMSB15A, TMSB4Y, TMT1B, TNF, TNFRSF13B, TNFRSF17, TNFSF11, TNFSF14, TNFSF15, TNFSF18, TNFSF8, TNN, TNNC1, TNNC2, TNNI2, TNNI3, TNNI3K, TNNT2, TNNT3, TOGARAM2, TOMM20L, TPH1, TPO, TRAT1, TREML1, TREML2, TRHDE, TRIM15, TRIM17, TRIM31, TRIM50, TRIM54, TRIM55, TRIM58, TRIM61, TRIM67, TRIM72, TRIM74, TRIM9, TRMT9B, TRPA1, TRPC3, TRPM8, TRPV6, TSBP1, TSHR, TSKS, TSNAXIP1, TSPAN10, TSPAN32, TSPAN8, TSPEAR, TSSK1B, TTBK1, TTC16, TTC23L, TTC24, TTLL10, TTYH1, TUBA3D, TUBA4B, TUBAL3, TULP1, TXK, TXNDC2, TYRP1, UBL4B, UBQLNL, UBXN10, UCHL1, UCN, UGT1A10, UGT1A7, UGT1A9, UMODL1, UNC45B, UNC5A, UNC5C, UNC80, UNC93A, UPB1, UPK1A, UPK1B, UPK2, UPK3A, UPK3B, USH2A, USP44, USP9Y, UTS2, UTS2B, UTY, VAT1L, VAX1, VAX2, VCX3A, VEGFD, VEPH1, VGF, VGLL1, VIPR2, VIT, VPREB3, VSIG2, VSIG8, VSTM2L, VTCN1, VTN, VWA3B, VWA5B2, VWDE, VXN, WDR17, WDR38, WDR49, WDR88, WDR93, WDR97, WFDC12, WFDC2, WFDC3, WFIKKN1, WFIKKN2, WIF1, WNK3, WNK4, WNT10B, WNT16, WNT7A, WSCD2, XCR1, XIRP1, XK, XKR5, XKR9, XPNPEP2, YBX2, ZAN, ZBTB16, ZCCHC12, ZDHHC15, ZDHHC19, ZFP57, ZFP92, ZFY, ZG16B, ZMYND10, ZMYND12, ZNF208, ZNF214, ZNF229, ZNF257, ZNF280B, ZNF285, ZNF334, ZNF385B, ZNF418, ZNF454, ZNF471, ZNF474, ZNF486, ZNF541, ZNF582, ZNF610, ZNF625, ZNF660, ZNF665, ZNF681, ZNF682, ZNF683, ZNF717, ZNF732, ZNF793, ZNF80, ZNF804A, ZNF829, ZNF831, ZNF835, ZNF878, ZNF883, ZPLD1, ZSCAN23, ZYG11A

Column: aging-11-102419-s001..xlsx-Sheet1-Supplementary_Table_7_The_coexpression_and_combined_score_between_nodes_base_on_String_network_in_the_co-expression_pink_module
Caption: ranged from 0.400 to 0.999. The PPI results also determined co-expression coefficient between proteins (**Supplementary Table 7**)
Genes (26): C1R, C1S, CFH, CFI, DDX60, HLA-C, HLA-G, IFI6, IFIT2, IFITM1, IFITM2, IFITM3, IL15, MLKL, OAS1, OAS2, OASL, PARP10, PARP12, PLSCR1, RSAD2, SP100, TRIM22, TRIM5, UBE2L6, XAF1

Column: aging-11-102419-s001..xlsx-Sheet1-Unnamed_1
Caption: ranged from 0.400 to 0.999. The PPI results also determined co-expression coefficient between proteins (**Supplementary Table 7**)
Genes (26): C1S, CFH, DDX60, DDX60L, HLA-C, HLA-G, IFI6, IFIT2, IFITM1, IFITM3, IL12RB2, IL15, OAS1, OAS2, OASL, PARP12, PLSCR1, RSAD2, SERPING1, SP100, TNFSF10, TRIM21, TRIM22, TRIM5, UBE2L6, XAF1
